Paper: PMC6916567
Source: Rummagene, which extracts columns of genes from supplementary tables. Genes are given as human symbols even where the study used another organism, and not in the table's order.

Column: BPA-30-106.nxml--Gene
Caption: with MS pathological characteristics showed a significant relation with post‐mortem MS lesion characteristics (Figure **2**)  Six SNPs associated with MS lesion characteristics in autopsy tissueFASMOGNCANKCNIP1CLEC16ACTLA4
Genes (6): CLEC16A CTLA4 FAS KCNIP1 MOG NCAN

Column: BPA-30-106-s001.docx-1-TRIM2
Caption: psychiatric diseases were identified. In total, 36 SNPs were selected in this way. Table **S1**  Table S1. SNP selection: list of all SNPs that were selected for genotyping (PDF)  Click here for additional data file
Genes (14): ARID1B CDH10 CTNND2 FOXO3 FUT9 IGF2R IMMP2L JARID2 KCNIP1 MET PPARGC1A RELN UBE2K YWHAG

Column: BPA-30-106-s001.docx-2-CD36
Genes (22): ADAMTS14 ASIC2 BICD1 CAMK1D CHSY1 CLEC16A COX10 DOCK1 GRIN2A KCNB2 KDM2B KDM4C MAF MXI1 NOS2 NUBPL PCSK5 PTPRD RAB38 SLITRK6 SVIL ZFPM2
